Paper: PMC3105353
Gene lists read by software from the paper's tables and supplementary files (Rummagene). Names were converted to human gene symbols, whatever the organism studied; row order is not kept.

Column: v1.xml-Table_1-Gene_name
Genes (32): C1GALT1 XK ACHE FUT2 ERMAP CD44 B3GALNT1 SEMA7A A4GALT XG ABO FUT1 ART4 RHCE CD55 CD151 C1GALT1C1 FUT3 GYPA AQP1 ACKR1 GYPB GYPC CR1 BCAM AQP3 SLC14A1 GYPE KEL GCNT2 RHD SLC4A1
